Gene lists read by software from the paper's tables and supplementary files (Rummagene). Names were converted to human gene symbols, whatever the organism studied; row order is not kept.

Genes (10): RNF11, IMPA2, SCAMP2, CDA, PLCG2, ITGA5, PGAP6, FKBP5, TMEM176B, ANKRD28
Column: 1755-8794-6-26.nxml--Gene
Caption: qRT-PCR results with the single exception of the BAC 4 versus 5 contrast for ANKRD**2**  qPCR relative expression ratios between BAC pointsGOIEVI2ARNF11ANKRD28FKPB5TMEM8CDAIMPA2LR8

Genes (7): TMEM176B, ANKRD28, RNF11, PGAP6, CDA, IMPA2, EVI2A
Column: 1755-8794-6-26.nxml--Timepoint_comparison
Caption: qRT-PCR results with the single exception of the BAC 4 versus 5 contrast for ANKRD**2**  qPCR relative expression ratios between BAC pointsGOIEVI2ARNF11ANKRD28FKPB5TMEM8CDAIMPA2LR8

Paper: PMC3750403
